Paper: PMC11942052
Source: Rummagene, which extracts columns of genes from supplementary tables. Genes are given as human symbols even where the study used another organism, and not in the table's order.

Column: genes-16-00340.nxml-Table_1-Transcript
Genes (17): CCNB2, CCZ1, CDC20, CDCA8, CENPP, FEN1, FOXM1, GSN, GUSB, KPNA2, NUF2, NUSAP1, PRC1, RAD51, RPL8, RPS5, UBE2S
